Gene lists read by software from the paper's tables and supplementary files (Rummagene). Names were converted to human gene symbols, whatever the organism studied; row order is not kept.

Genes (1208): HOXC8 FREM1 TSPAN13 BCL6 C2CD4C GALNT18 TMEM151A TTC6 ARID5B SLITRK6 GPRIN3 CYP3A5 GSX2 PLS3 NMI LMX1A RBP4 MSX1 DLL1 TTYH3 RIPK1 PDGFRA FAH MTMR7 SVIP LPIN3 ITIH6 LHFPL4 RFX4 TRAF1 CORO6 BRSK2 NEUROD1 VILL MCOLN3 ZSWIM5 AHNAK TENT5B DOP1B ICMT ARHGAP12 COL9A2 JCAD FBRSL1 ACSF2 ZNF827 EDEM3 ACKR2 CACNB3 FAM13A RBM43 ITGB5 HIC2 KCNJ6 FJX1 TXLNA CDH19 EBF3 HOXC4 TCF7L1 LAMP3 ATP8B1 SERPINB1 FXYD7 ABCA6 KIF13B PIK3R1 FEV TMEFF1 LONRF2 MGAT4A HAS3 FKBP10 P4HB UBE2N GPR176 PHLPP1 CASP4 SPSB1 FGF2 ZNRF1 NID2 TBCD RGS10 RAB11FIP5 MAP1B EBF2 SLC30A10 LZTS1 ZNF469 ZBTB46 GRIK3 XYLT1 CHADL SLIT1 RGS16 HTRA1 FLII LDAH CILP NPR2 RBM11 KIAA1755 ZBED3 SRRM3 SHROOM3 BRAF BCAT1 CELSR1 DCBLD1 CERS4 SYNE3 LANCL2 PNPLA3 KIAA0930 KLHL29 ZBTB7A STAC CNOT12 MBOAT2 ESYT2 BCL9 LMTK3 SLC9D1 SLITRK5 TMEM163 ZFTA B4GALT7 MCF2L THY1 DPP4 GNG7 RGMB MT1E ERGIC1 GNG12 ITM2B TLR6 TNS1 LCTL CCDC167 NRARP SGIP1 LRRC4B YPEL2 MAMDC2 MANBA SERPINA5 AEBP1 STK17A GADD45G COG6 PTPRN POR VIT TPST1 TFAP2B MRS2 NCAN DTX1 C5orf15 CRTAC1 SLC25A37 FBN3 EHBP1L1 ELOVL3 B3GAT2 COXFA4L2 PLPPR3 RFTN2 ST8SIA3 DOCK5 PDK4 LBH FAP AGPAT5 UBE2O SLC41A1 NT5E HK2 PGD NT5DC1 TRIM29 TMEM140 RFPL2 KCNMB4 LGALS1 UAP1 PRRT4 CDC42EP1 SCYL2 IFNGR1 ENPP1 TMED10 YWHAH ISM1 TSC22D4 CAVIN3 GLO1 HOXA2 MATN3 PRTG NEK7 ARL6IP1 GALNT10 SNX9 TGFB1 SCRG1 NRN1 FYCO1 IFIT3 ZFPM1 SEMA5B SEMA3D LRATD2 TMEM200B CRLF1 ATP10A SLC40A1 GALM MAP3K6 BCL2 CST3 TRAM1 SH2D4A LHFPL2 MAPK8 YPEL1 PARD6B SMPD3 VAT1L GAS2L3 RSPO2 SLC43A2 DOK1 NPAS2 MPPED1 TWSG1 HRH3 ZIC5 LRRN1 SH3TC1 FAM20C TRAF4 FAM117B ELOVL1 RAB37 ADGRB2 WFIKKN1 PER1 CAV1 DUSP22 LAMB1 DNAJC1 CORO2B SMCO4 MMP23B AKAP8L TMEM100 OTX2 LRP2 SEC24D NLRP1 HOXB3 BMPER DPT OAT FOXO1 STOX2 YWHAG ABCC1 STAC2 GNAI1 RRAGD RSF1 GPR37 FBXO2 UACA SEMA4G UBR4 LAMA5 COX7A1 ELF1 NR1D1 CECR2 SHF ABI3BP IQGAP1 BMP7 CASD1 LTBP2 F2R CREB3L1 SPPL2A HRCT1 SLC25A25 OLFML3 WWC2 CCN1 CRABP2 CPEB3 TRAM2 PNMA1 IGDCC4 POGLUT3 LRP1 CHD5 AP1S2 SPNS2 SYT7 HDAC1 ABRAXAS1 GALNT9 VOPP1 STK32C WDR82 ARL6IP5 PCOLCE2 CELF1 PGM1 OTP IFNGR2 GNS ATP9A ITPR3 KIF26A F13A1 TET3 TRIM47 CHCHD6 STRIP1 PON3 AXIN2 CCDC69 DGKD TMEM196 ANKRD9 ARL4C DISP3 DIPK1B SLC17A6 ECHDC3 MMP11 KLF15 NOTCH1 ARVCF SOBP DNAJC10 MAST1 TRIM38 PGAP1 XKR6 MGAT3 VAMP2 GALNT15 BARHL2 FGFBP2 SEMA6A CTDSP2 RILPL2 SHISA2 TNFAIP6 NEK9 TUB DAB2IP SLC22A4 SNX27 IGF2R URB1 COL5A3 TOP2B UNC5A EXTL3 TCEA3 CAVIN1 CCDC34 STMN3 CARMIL1 ITGA5 C1QTNF8 SLC35D1 CORO7 TXNDC11 SLC8B1 SLC47A1 QPRT CHURC1 HOXA7 PLXNC1 WNT7B KCNN4 N4BP3 TRIM25 SIPA1L2 ANK1 EFNA2 LRP2BP CKB LMNB2 CCDC88C SCARA5 PTGER2 SEMA6B TNFRSF11B RAD54B KCNK9 ANGPT1 ASPNAT TMEFF2 SDC2 COL23A1 SH3RF2 C1QTNF4 MTMR9 SOD3 SFRP1 GLIPR1 HEXB ELOVL2 NKAPL GPX3 COL5A2 HOXC11 TMED3 BEGAIN LHX4 SOX21 PCOLCE CCND2 RAD54L2 CXXC4 KIF1B PCDHB2 VGF MMP15 TMEM59L ADAMTS5 TVP23A F2RL1 FBLL1 NFIX BNC1 ARHGEF10L SNX8 MAPK8IP1 CALM1 VIPR2 EPS8 MGMT HHIPL2 SASH1 LYPD6 KIF21B NMU TIMP2 MARCHF4 MICALL2 SYCP2L IAH1 PXDN A2M HOXA5 ECRG4 TACSTD2 SLC10A4 ITGA11 RNF144B TACC1 GDAP1L1 GNAO1 GBE1 TXNRD2 REEP3 PHOX2B SLPI KIF1A LMX1B BAIAP3 WIF1 ZNF106 ARHGEF19 CCN2 PAPLN CRABP1 CYP4F22 ANPEP TAMALIN TSPAN15 TLX3 LAMC1 DIXDC1 RANBP2 POU3F1 HOXC9 RAB7A EFR3A PROSER2 SLC66A3 SHC3 CAMK4 PDIA2 SHANK3 RNF220 MYH9 NFIL3 ATP10D TMCO4 SHANK1 SAMD14 CYB5R2 EPS8L2 MMP3 NT5M COMP FAM174B OSBP2 PIPOX STUM FAM180A DOCK8 CAT ARSJ MT1M SLAIN1 ZNRF3 KNDC1 DAPK2 B4GALNT1 HSPB8 FAT1 NUAK1 FNDC1 NLRP2 SGMS2 GJA1 MAPRE2 CFD TES STT3B B4GALT1 ZBTB38 SP9 LRRC10B ISL1 XPOT TTBK1 GALNT6 ZHX3 H6PD SSH3 BOC B3GNT7 LHX2 IGDCC3 DPF3 LAPTM4B PTPRR FRMD4B NAV1 GREM1 SFRP2 GFPT2 SLC36A4 B4GALNT3 NFIC B4GALNT4 TNPO2 BRINP2 DRC11 EEF2K ATG16L2 PCYT1A LHFPL6 HSPB1 CDH10 CACNG2 TTLL7 CDS1 CRB2 MPHOSPH6 HTRA3 GDPD5 LDLRAD2 SEMA4C NFKBIA NAGLU FSTL1 CD9 CACNG4 ITGA9 TMEM151B SLC12A5 GRK3 PRSS12 PLCD3 FNDC5 NXN KLF9 TRIM71 SLC9A1 HOXB4 TSPAN18 RHBDL3 SGMS1 R3HDML EBF4 BICC1 ENC1 SNX30 COL28A1 CCDC9B ELFN1 NHSL1 PLXND1 FAM50B ARHGAP18 SST TOX CDH20 FAM124A NKX3-1 PIWIL4 ZCCHC12 RNF157 CLEC3A BASP1 EIF3E PARG TRPV4 KCNK6 ARHGAP31 AKIRIN2 MCAM RGS20 CDC73 GPRIN2 RGS2 ZDHHC17 SLC38A3 PPL LRFN1 GASK1A SHB C11orf24 SCRT2 DZIP1L ARHGAP10 MAOA ANXA5 NIPAL2 PRMT8 TGFBI TNC CPXM1 PDGFRB S100A6 SDCCAG8 RECK GLIS1 NLGN2 RADIL OAF TSPAN11 GNG8 TRAK2 CLINT1 SRGN CELSR2 INPPL1 SPATA20 HMGN1 CDH6 PDZRN3 FMOD PABPC1 PERP ROS1 RCOR2 TUBB2B AZGP1 CYTL1 NUDT5 GARNL3 ARHGAP29 CAMSAP1 TNFAIP3 STRADB RNF122 RASSF2 KLF7 LPCAT1 SEMA3C FBN1 DPYSL5 SYT11 NLK INSM1 UCHL1 ITGA1 DOK4 CNIH3 ACADS FAM171A1 IL1R1 SYT8 PELI2 SIX3 ARHGEF16 ANKRD46 FZD2 TYK2 NHLH1 ING2 QNG1 OLIG3 TPM4 VWCE CCDC85C HOXA10 HOXC10 SDC3 SVEP1 NTN1 TUBB CFAP144 SLC15A4 SEC61A1 RASAL2 ATOH8 LOX CD302 EML6 CCDC150 COL14A1 ARHGDIB DLC1 PTPN14 ITGA10 RAB6B PCDH17 LLGL1 TDRD9 SBSPON DOC2B HSPA2 VAMP5 SMIM14 STX1B LRRC40 KIAA1614 BATF SRD5A1 GDF6 NR2E1 PLA2G4A NTN4 IGFBP2 BAIAP2L1 PRRX2 HDAC2 TMT1A C1QL1 EPAS1 DCK PLBD1 SH2B2 IL17RD C6orf89 C1GALT1 ZCCHC24 CHRNB4 MMP7 CREB3L2 LINGO3 DENND2C ANKS1A ONECUT2 TBC1D20 MMP14 SNAI2 KIAA1549L DNMBP SYT13 LAP3 STK17B KCNG1 CDK5R1 UAP1L1 CADM4 SHISAL1 WNT4 C1orf21 RWDD2B SSR3 DDAH2 TGFBR3 MRC2 CPNE5 CCNF TTC9B DCN FABP4 OTX1 CAMKV LRRN4CL TNFRSF1A TIPE3 TMEM88 CHD7 WNT9A LRPPRC HSBP1L1 DTX4 DAP SLC29A2 RTN4R FAM81A LTBR PARVA PPM1E CD81 NES KSR1 DOT1L EPHA2 PGRMC1 PROCR CIB1 RCN3 SLC7A8 KCNN2 MT1X CCN5 TRADD NIPSNAP1 ID4 LMNA HSD17B8 STARD13 C3 ST8SIA1 TMEM179 IL36R C2orf72 CTSK RNF175 COL3A1 IRF2 ACSBG1 AP3S1 MICAL2 MAN2A1 CYP1B1 CHST3 NETO2 PLAC9 STAB1 SPPL3 LATS2 CDC42EP4 GDF5 LINGO1 BTD SVIL USP53 FOXO6 MAP3K1 PPP1R14A SH3PXD2A MEX3D EIPR1 SNED1 LZTS3 GSX1 NID1 ARX DRAXIN B2M IFITM1 CRTAP CYP27A1 CSPG4 TXLNB RNASEL ZNF532 KDM3B SIM1 NUAK2 MFHAS1 HOXA11 SSTR2 ABLIM3 NKX2-2 SMIM3 PRIMA1 FUT9 SNX33 NPR3 PLEKHA6 KCNK5 STK38L PLCD1 EMP2 CTSO VSTM2L DLX2 CCDC152 ANKRD29 IGSF21 CLIC1 NGFR IFITM10 SKOR1 KCNH3 NR2F2 ANKRD13B CRYBG3 PHF14 CAMK2N1 PMM2 WNT7A EFEMP2 TLE2 HMX3 MEX3A MKRN3 SND1 NLRC5 RND1 BICDL1 SEMA3F ELK3 ANKRD18B TRPV2 DAAM2 UGGT2 EGFLAM GPR12 HMOX1 SLC7A14 KCNK10 SLC12A7 USP7 MAN1B1 KLHL21 RAB9A GJD2 HUNK CPNE2 FRK RPS6KL1 MT2A NPTX1 PLOD1 CALB1 COL16A1 BAG3 MAPK8IP2 LGR5 KCNK12 MN1 CFAP45 PLCB2 C1QL4 THBS1 JARID2 DNAJA1 SQLE PROS1 FAM241B JAK2 BAHD1 TOP2A STING1 SLC2A10 SPRY1 SCIN CHRNA4 ZIC2 SALL2 LGI2 SKI RNF207 JAKMIP2 CHSY1 AQP11 LAMA1 RIMBP2 CTSZ TBX2 AOX1 NPPC MAN1A1 MVB12B DPPA4 ADCY8 ARHGAP22 APOL6 SDC4 HEBP2 IQSEC1 CACNA1B BARX1 GXYLT2 MAP3K5 LRRC8B PPP1R16B B4GALT5 CLEC11A ITPKC MSI1 DUSP16 DUSP8 PDE7B FKBP5 OTOF DUSP1 CRISPLD2 MYL12A DISP2 SNCAIP ELAVL4 MYH10 ZIC1 SUSD5 MARCHF9 CDC50B ESPN PRKAR2B FHOD1 NAT14 DUSP26 NAALADL1 NANOS1 SLC1A2 PDGFRL PHETA2 SALL4 CDH22 MYO1E CBX4 KLHDC8A ZNF710 RHOBTB3 CLIC4 NKX1-2 IGFBP6 SOX9 CHI3L1 SELENOM GTF2E2 CELSR3 SSC5D IGF2BP3 ENDOD1 MYEF2 S100B MIOS CLMP FAIM2 FAM131C GLDN HOXA6 ARNT2 LIMK1 PRPH2 SOX13 CA14 COTL1 JPH3 PPP1R3B DCUN1D3 ELL2 PLCH2 ASIC4 VGLL4 PSD2 PSTPIP2 CNIH2 FUT4 HOOK1 DENND1C PHF19 THRAP3 RCBTB1 ACTN2 SH3BP4 CA8 RHPN2 EPHA7 RAB3B CRB1 CSRNP3 CASKIN1 PRR5L ZSCAN1 SIX2 EN1 TAP1 TTC9 CNNM1 GATA2 KLF5 TRH SNORC ZSWIM6 SPRN ANKH MCOLN2 MYCBPAP ETS1 NUDT11 NR2F1 UNC13A FOXJ1 CDH2 PGAM2 NPTX2 LRP10 TESMIN NFE2L3 OLFM1 FHIP1A SALL3 GLMP IRX1 ZIK1 FNIP2 H3-3B WIPF3 EHD2 GBP2 AOPEP PNMA2 LMTK2 RHOQ KCTD2 SRRM4 FOSL2 FBXW4 DNAJC3 SOX12 CILP2 VSNL1 SAV1 SBNO2 LDLRAP1 BRF1 PAK2 FAM169A LRRK1 AFF1 TNS3 ABCA1 SIAH3 TUBB3 SLC35F2 S100A11 FOXA1 AHNAK2 PSME4 PIGU STMN2 PLEKHG1 TFR2 PCP4 SMARCC1 ADIRF CHSY3 FZD7 PLEKHH1 ANXA4 VMP1 HOXA13 COL4A1 KCNK3 CD248 GPSM2 EGFL7 ADGRB1 HTT CARD6 GAL3ST4 ACTN4 PRKCH ADCY5 GNPNAT1 UST SLITRK3 HS6ST1 BSN PPM1K APBA1 MMP24 HOXD8 WDR86 ZNF423 RNF144A PPP1R3C TMEM266 SIX1 HS1BP3 HSD17B4 ATP1A2 SGPL1 TBC1D22A CBX8 PAPPA
Column: 13148_2024_1759_MOESM3_ESM.xlsx-Supp_Table_S2_DECpG-Unnamed_7

Genes (2340): CYB5R3 FLII SMIM14 KNDC1 GRIA2 C1orf21 ANO5 GANAB LCOR SEMA3C COL14A1 SEC14L2 COL23A1 COL3A1 DSE COL4A2 PPP2R2D FEV CNTFR CPNE2 CCN4 MADD MRS2 MT1E TRAF4 TRAK2 ANGPT1 CPPED1 TSPAN18 SLCO5A1 ZBTB18 SPPL2A SPTBN4 ZNF106 ATP10A XYLT1 PLPPR3 MBNL2 INPP5F CCDC88C ABCC9 NFASC HOOK1 TAMALIN TRIP10 CDKL1 PIK3R1 ADAMTS5 GSX1 PROCR DAB2 PFKM SORBS3 DOCK9 ROS1 XPR1 EPAS1 MTMR7 SMPD3 MBTPS1 OSR2 RNF213 SERPING1 EPHA2 NRSN1 ESYT2 SCARA5 CFAP45 MAGI3 NADK PLOD2 AMOTL1 GLB1 ANXA2 NMNAT3 PPP1R3C PCDH17 LINGO1 F2RL1 FOXM1 WWP2 ACSL1 LDHA RBMS1 HES6 KLF7 PRKAR2B TAP1 FBXO21 NEDD4 NAT14 DCK ONECUT2 SNX33 SP8 SLC39A4 RASAL2 SH2B2 NTN1 NR2E1 ANXA7 ANKRD29 ATG4B PHACTR2 SRPX2 GNG2 PHF14 UBR4 RNF144A LPIN3 TRIM36 ARID5B EVC2 ENDOV RIMBP2 DIO2 SAV1 SFRP1 PLIN1 ELAVL4 AOC2 CASD1 INPPL1 AXIN2 GDF6 DENND1C HHIPL1 ELFN1 CA8 PLEKHH1 RAPH1 SMIM3 SGMS2 SKIC3 PITX1 SOBP ID4 VIPR2 NPTX2 PSME4 APCDD1L EEF2K CAVIN1 UBE2O ARHGEF19 RDH13 GEMIN5 TMEM237 GARNL3 SLC49A3 HES4 TGFB2 SALL2 SLC43A2 CASP4 SLMAP CST3 DCTD NFE2L2 RCN3 EFNA2 STX2 FXYD7 ARPP21 SSR1 JAKMIP2 SPAG9 HOXC10 TGFBR3 AGAP3 NPR3 CACNB4 ABHD14B PLEKHO1 ADD2 PGAP1 TOP2A RHOBTB2 ACVR2A RNF217 GPR37 ARHGEF16 PCOLCE HS6ST1 APOD ZNF532 VCAN NCOR2 JPH3 ECM2 ADAMTSL4 RBM11 PSAP RALGPS1 NDUFS2 SLC7A8 GSTT2B VCAM1 WSB2 GBE1 DPF3 HSPG2 OTP PMEPA1 CHSY1 MEF2C TSPAN15 COL11A1 TLE3 GNS CPLX2 GPSM2 STAC BAG3 RGMA VOPP1 PTMA COL6A3 LGMN ANXA4 ATP8B2 AP2A2 GSN MT2A PURG TLN1 JUP CHN1 XAF1 HOXA6 GALNT10 NT5E CDKN1C SSR3 VAMP2 FBN3 RXRG SND1 MARVELD1 PTPRR LAPTM4B ACKR2 ST6GAL1 GCA TRPC4 DISP2 ICAM2 TIMP4 LRRC8B B4GALNT3 CDH10 DNAJC1 NUAK1 TM7SF2 C6orf89 LRRN3 OLA1 APBB1 FDPS ILF3 JAK1 TNFRSF1A FNIP2 HOPX FAM181A PMM2 RNF220 ETS1 IFNGR2 LAP3 STAC2 LDLRAD2 ARHGAP18 DIO3 CNDP2 VDR CLU PAX3 SOD3 DPYSL2 KCNK9 COMT OSBPL9 ACTN1 HIPK2 MRC2 LGI2 CADM4 RAB9A AP3B1 JADE2 NFIX HOGA1 MED15 HOXA11 SLITRK3 SLC7A14 HDAC2 WNT9A EGFL7 TMTC4 SKOR1 C1R OTX2 PLCB2 PCDHB2 IL36R SLC1A4 NR2F2 HMX3 DAAM1 PRRT4 C2orf72 ATP2B4 CNIH2 CNGA3 PDLIM2 SEZ6 HUNK ABCA6 FGF7 DAPK2 HM13 H3-3B EHBP1L1 LRRN2 EDEM2 NR1D2 CHRAC1 DLX2 FBXO9 CHD7 RNH1 UNC119 TCEA3 RXRA SGCA ATF7 PLEKHG4 PAK1 SLC25A29 PLEKHG1 OPTN DDR2 SLC38A2 BCL11B KIF26A CCN2 SYT3 TRPC3 ELOVL1 TXLNB EPCIP ATP10D MYBL1 LTBP2 FGFBP2 CTSB ANG SEC61A1 MGMT HAND2 IDI1 LRPPRC CNGB1 TACC2 RGS16 THADA FAIM2 GREM1 DPYSL3 ANO10 NEDD4L ARHGEF1 LRP8 PPM1K ACSF2 GAB1 STAT5A HSD11B1 MATN3 JHY THRB F2R ITGBL1 ZNF219 LHX4 FNDC3B CES1 MAPK4 ABHD4 NUDT3 BCKDHB DOC2B MT1X ZNF860 STK33 PDE7B PTCH1 ATP1A1 PDE1B ENAH METTL9 MLC1 GPR61 C1GALT1 GBP2 PLOD1 MICAL2 C1QTNF8 BOC SHISA4 ABI1 ECHDC3 WNK2 PCOLCE2 RAB37 FABP4 CRISPLD2 ZBTB38 PAPLN IGSF9 LATS2 SRSF7 SP9 SERAC1 RADIL RHOBTB3 CACNA2D2 FLNB TBC1D14 KCNK6 IHO1 PDGFC KAT6A TRPV4 LFNG TFAP2B KCNMB4 KANSL1L SOX13 ROM1 TMT1A TMEM196 RAD54L2 WDR86 CIB1 ARL6IP5 FAM184A KIAA1755 ALDH5A1 ZNF585A CD81 CTTN GPC2 STRN4 SNED1 SNX2 PDZRN3 CLEC3A VSTM2L ATP13A2 SPRY1 CGNL1 GLMP ACOT7 TPM4 FCGRT MANBA TNS3 CRLF1 KCNH2 QNG1 TMEM170A EGFR MLPH FAM180A ELAPOR2 LBH AXL BMPER PIWIL4 GALNT15 GDAP1 SHANK3 KIAA1958 CAT ADAM12 TTBK1 PPP1R17 SAMD4A NHLH1 CIDEC UST ITPKC WNK1 KDM3A PABPN1 CPS1 NFIL3 SLC12A4 SIM1 KCNK3 C1S ATP6V0A1 HEBP2 CHID1 TCERG1 IL4R ITGAV IL6ST CPEB3 TTC6 SHANK1 FAM20C HHIPL2 TEX264 TMEM140 SGSM2 FBXO2 PLCH2 PHF11 PLCD3 DTNA APBB2 IGF2BP3 YAP1 PACS2 PTPRN TBCD SH3BP4 CMIP PRG4 GALNT16 CDH2 CBX8 SYT8 SPATA13 TGFBR2 CCN5 CDK18 QKI KCNE4 CBX4 DLG4 CCND3 SNX9 KIAA0930 ITGA11 AKIRIN2 NUDT11 GLRB PODXL SERPINB1 JDP2 ALS2CL CHAT NR2F1 EIF3E MAPKAPK5 NDRG4 TIPE3 LGALS1 ARAP1 GEM DYRK1A ARHGAP29 EMP1 PKP1 SHB TMPO CHI3L2 BASP1 SEL1L3 PRKAR1B SCARA3 KCNK12 FUT9 EN2 EHMT2 BRINP2 SINHCAF MAN1A1 GRK3 CCDC88A CSTPP1 SREBF2 CRTAC1 MVB12B KDM2B RNF207 CTDSPL DOP1B MARCHF4 PDE7A COL2A1 TIMP2 CACNG2 CELF2 CYBRD1 PTK2B LMTK2 FAM174B MYCBPAP GLIPR1 SPATA20 GATA2 PLA2G2A COL1A2 P4HA2 GSTO1 BAIAP2L1 PPARA RFX4 TOX TCIRG1 ZCCHC12 NOVA1 PLAUR PTPDC1 TOP2B SPECC1 BNC1 EML3 TMEM121B ICMT ARK2C HSP90AA1 EFR3A ECRG4 ATP1A2 ARHGAP22 WDR47 MKRN3 NID2 ELN KDELR3 CLINT1 STXBP1 KLF9 SLC30A10 GLS IL17RD CHGA LHX9 MTA1 JPH4 RNF122 C5orf15 KIF13B RIMKLB LRRC4B STUM NXN ARVCF CASKIN1 FHIP1A CAMK4 FOXA1 SOX1 FN1 LAMA5 COL5A2 IGF2BP1 VSIR EML4 RECK EVC FBLN2 LRRC2 ADGRL1 GATA3 SLITRK6 HOXC11 UNC80 CAVIN3 VAV2 NFATC1 FAM169A NR3C1 IL1R1 SMARCA2 LAMA1 SLC29A4 ARHGEF6 JARID2 MSI1 ACADS TBC1D20 BLCAP PGRMC1 CTBP2 HSF2 NTN4 UACA SESN1 IGFBP2 CLEC11A HSPB1 MASP1 CXADR RGS20 SEMA6A KCNG1 CBFA2T3 DNAJC3 GPR176 PML TMEM200B TOR1AIP1 CYRIB SH3GL1 PLCD1 CD40 CDKN2C EBF3 SLITRK5 NUAK2 ADAMTS2 CACNA1B ALPK1 SOX12 TP53I11 VAT1L LAMP3 MAOA ISLR2 S100A11 SLC12A2 CELF4 HOXA5 PDLIM5 CLIC1 RCBTB1 FGFRL1 MYO1D GALM FOXO6 CHRDL2 SLC15A4 COL4A1 TUBB3 GPRIN2 PROSER2 SLC29A1 HK2 TSPO IBTK E2F5 NCS1 GSX2 AP1B1 STK32C SALL1 WNT7A TBC1D22A CD248 RSPO2 WIPF1 SCNN1A NRARP GLO1 SPRN NRXN2 COXFA4L2 NAGLU TAFA5 SLC38A4 EID3 NPTX1 P4HA3 GAS7 SLC8B1 SCIN SH2D5 PBX3 PLBD1 VAMP5 LGR5 C1QTNF7 LZTS1 STMN2 IL16 NBR1 LHFPL4 AHNAK2 IGSF3 RHOU ZFPM1 NIPAL2 CDH11 PXK MCOLN2 RCL1 RTN4R DCBLD1 CDC42SE2 POU3F1 DOT1L MGAT4A SAMD9L TGFB1I1 EEF2 RGL3 STRA6 LGALS8 KIF17 SMARCD2 DNAI1 FMO2 RPH3A QPRT ITGA10 SP110 PPL IL1RAP RBPJ CXCR4 KCNK5 SUPT16H FOXO3 TM4SF1 PLP1 TTLL7 SPRY4 TTC9B MSRB3 ABRAXAS1 TBX1 NKX2-2 NEK9 TLE2 CCDC184 B3GNT7 SAMD14 TCF7L1 FDFT1 CMTM4 A2M SMTN BICC1 TTLL1 ARHGAP10 PRR5L GADD45G SLAIN1 PLEKHO2 WWC2 NDRG1 MYLK HLTF RTN1 TUB EFEMP2 C3 UCHL1 NMRK1 SLC1A3 PRSS12 DUSP22 CTSK NKAIN4 PLOD3 PTGR1 FRAS1 BACH2 EMP2 ELOVL3 CALM1 MBNL1 WDR1 EPS8 PTGER2 PXN MPZL1 LRRN4CL TENT4B NIBAN2 TPST1 CD302 GPR12 JADE1 ALOX15B BACE2 PDIA2 CERS4 POU3F3 CCDC167 STMN1 SLC17A9 NKX1-2 NANOS1 C5AR2 GAL3ST4 ESPN CCDC34 KTN1 ANPEP DUSP16 KCTD1 ZSCAN1 PCBP4 BMAL1 ERAP2 MLLT3 PRMT8 DUSP15 CAMK2B PAPSS2 EVA1C VSTM4 KCNN2 CELF5 GLDN SYT7 SCRT2 GBP1 CORO6 GALNT18 LRRC15 RRBP1 CLTCL1 FKBP10 PRSS23 NUP93 CACNB3 SLIT1 DPYSL5 MAP3K5 DCUN1D3 CHD5 ANXA5 BTD HSD17B4 NEK7 TMEM163 IFITM1 EXD3 CDH20 HOXA10 CCDC152 ST8SIA4 NFKBIA CNNM1 SQLE CACNA1G EBF2 LRRC20 SLC43A3 LONRF2 SVEP1 ARL6IP1 GNAO1 RBP4 NFE2L3 TBC1D1 C11orf24 EDN1 CPXM1 HOXB8 MYO1C SYNC GDF5 TRIM33 MAP3K7CL OLIG1 LYPD1 SHROOM1 LRIG3 TFAP2A PARG CTSA SLC10A4 NAALADL1 ANKRD9 NETO2 LRRC40 LYPD6 ITPK1 ARSB ARNT2 SYT11 SLC2A10 IGF2BP2 COLGALT2 VGF MFHAS1 ACVR1 CTIF MSH2 IAH1 VRK2 ANKH USP3 CARD6 BEGAIN SPTLC3 STARD13 PRELP OTX1 RNASEL COL5A3 FBH1 RAPGEF3 COL28A1 RBM43 SNAP23 MPP2 PROS1 IL17RC TCF20 NEUROG2 SDC4 PANK1 PIPOX THRAP3 STAB1 ANXA6 SALL4 TLX3 PGAM2 MFGE8 KDM3B ACAN GNG12 EPHA10 FAM222A SYT17 CCN6 FAM13A WFIKKN1 LOX MAP7D2 IGDCC3 CYP27A1 ZIK1 HYDIN LHFPL2 RSF1 ADGRG6 TXNRD2 MPHOSPH6 GAP43 GAS2L3 SDCCAG8 ZBTB46 DUSP1 ADAMTSL3 MYCN DRAXIN FBRSL1 SIRPA PTPRZ1 NFKBIZ GLRX SLC38A10 NENF RBM38 TMED3 PDGFB FEZF1 CDA KCNH3 RNF13 SYNPO KIF5C CORO7 CARHSP1 LIMS1 SNX8 NT5DC1 MMP7 POU2F1 SEMA6B RFTN2 RAB11FIP5 ADCY8 EHD2 ARHGEF28 STK17B EMID1 EMX2 DHX36 TMEM132A SERPINE2 TSC22D4 ZNF423 TESMIN YWHAG SLC6A6 PEG3 TTYH1 KIF16B SRD5A1 MET NFATC2 PLEC MMP11 FGF2 VASN IGSF21 NUPR1 TRIM4 ANKRD35 ST8SIA3 LMX1B PDIA5 H2BC12 IFNGR1 DCLK2 MEX3A TNS1 ENG SUSD5 KAT7 OSBPL10 IGDCC4 KLHDC8A ASS1 KIF21B NPPC MYEF2 HOXA13 CARMIL1 FNDC5 APPL2 ERMAP PFN2 MICALL2 ANKRD13B TNRC6C MCTP2 KCNN4 VANGL2 MARK3 LRP2 SEMA4G SWAP70 SAMD12 CHST3 TUT7 PCP4 ADD3 STK38L NGFR HOXA2 WIF1 GAS2 CDC7 JCAD AEBP1 CRYBG1 TVP23A CAMSAP1 THY1 CTSO IL21R PIGU ITIH6 RPS6KL1 SEC24D MAPRE2 MGAT3 CAMK2A LAMA3 TMEFF2 ITGB5 KIF1B SYCP2L MYB SMOC1 NLRC5 FAM135A PHLDB1 JPT1 PNMA8A RNF144B APBA1 SBSPON BARX1 PDCD6IP RHBDL3 SYNPR IRX1 PNMA1 NMU HIC2 YPEL2 ZNRF1 ZDHHC17 ELL2 CCDC80 TNFAIP6 RYR1 FOXO1 SSC5D DICER1 PNMA2 IL6R SHF TDRD9 PRPH2 PTER MEF2A SET THBS3 TRADD ARHGEF7 SHC3 HSPA2 COL9A2 SLC22A4 RPRM CCDC150 BEND4 HMGCS1 CHURC1 STT3A CPM TUBB2B CELSR3 CYP3A5 PAICS SMIM5 LMNA LOXL2 FUT4 GAA OTOF DLX1 MYH9 LHFPL6 PBX1 EVA1A CCND2 KIRREL1 SOX11 LRRFIP2 RHPN2 SEMA6C FAM107B APOL2 CA14 HRAS HDAC1 BICDL1 NPR2 SCN1A RHOQ PPP1R3B DNAJC10 FZD7 DISP3 HOXB4 ABCA1 UAP1 MAP3K1 SCN3B HEXB IQGAP1 NFATC4 NRP2 PLEKHA5 NECTIN1 FAT1 STOX2 BMP7 ADPRHL1 PSD2 OLFM3 KIAA1549 ITPR1 NHLH2 IQSEC1 ARHGAP12 CSRP1 FAH SERPINE1 GFPT2 SH3PXD2A SLC12A5 UBE2N SPRED3 VWCE USP44 LMO3 PCSK6 EPB41L2 C1RL SLC39A13 HOXC4 TRPS1 NOTCH2 GXYLT2 PDE9A KCNC2 MMP3 FAP NOTCH1 ZBED3 LIN28B TMEM132E LTBP3 CD109 ST3GAL1 TES ISL1 WASF2 SVIP SEMA3F SPNS2 FNDC1 IRF2 TFR2 PAPPA ZC3HAV1 FREM1 PLEKHA4 PDE4DIP GLDC RFPL2 SOX2 PPFIBP1 PARP3 PABPC4 MIOS UGGT2 USP53 TACR1 ABCC3 SIX2 EN1 CDKN2A TTC7A HADHB TSPAN14 NGEF STAT6 SYT13 MYOT PDXDC1 LRFN1 AQP11 HSBP1L1 SCARB2 CAV1 PROM1 CELF1 BAHD1 SH3RF2 SHISA2 ST3GAL4 FHOD1 DOCK5 P3H2 HMGN1 NNMT FOSL2 BCAT1 LMNB2 CHSY3 GNPNAT1 PPM1E COL12A1 LPCAT1 PCDHAC2 ZBTB16 MTSS1 PDGFRB GREB1 TMEM266 STMN3 SCG5 IFT81 RNPS1 DDC TXLNA TNFRSF11B ARSJ TTYH3 BRF1 FGFR1 SDC3 RGS10 MEIS2 ADAM15 B3GAT1 TRAF3IP2 IKZF2 PXDN PYGL ITM2B CHI3L1 FMNL3 PTPN14 PATZ1 STT3B HRCT1 S100A1 ATL2 CDH1 SH3GLB2 DENND2C UNC13A SPTAN1 APBA2 CHRNA3 CD82 HAPLN1 FRMD4B TMEM88 PAX7 SRGN ING2 CSPG4 GCNT2 ENC1 SNORC PLEKHA6 SMARCC1 BAZ2B RILPL2 ELMOD1 STK17A ADSS1 DCDC2 LUZP1 GRIK3 KANK1 LDLRAD4 CILP2 ZNF710 CFH FRMD6 ECPAS HMGCLL1 ANKRD28 PABPC1 ENO2 MAPK8IP2 STEAP3 MPPED1 ISLR TRIM13 FAM50B B4GALT4 CDC42EP1 CLASP2 SLC36A4 MEX3D KCTD2 ZNF469 WIPF3 NEUROD1 ATP1A3 RASGRF1 BACE1 CNOT12 EGFLAM CRYAB CSRNP3 SNCAIP MMP23B YWHAE NHSL1 PDLIM7 KAZALD1 OLFM1 S100A6 STRADB NLGN2 RND1 B2M TMCC1 SGSM1 CBX2 FZD2 PODNL1 KCNQ2 TBC1D24 AKAP13 AKAP8L EDIL3 PPP3CA TWSG1 SST TNFAIP3 REEP3 BMP4 DZIP1L NET1 MELTF ABI3BP ABHD2 MAP3K6 MVP OAZ2 SH2D4A DPT MSX1 GNAI1 KCND3 NFIC TET3 RNF182 SCG3 TNIK CACNA1H LAMB2 EPS15 GNG7 RAP1GAP B4GALT1 MAN2A1 TRIM2 TRAM2 TRAF1 RAMP1 ADI1 MAP7D3 STRIP1 CYTL1 TTPAL FBLL1 CHAD EPS8L2 CD44 ARHGEF10L CHCHD6 SPARC STEAP1B PPP1R13L XPOT TPM1 ANKRD46 FYCO1 UBAC2 TMEM151A GFRA2 DPP4 SEMA5B OAF FOXB1 GLIS1 ADGRB1 RTKN ZBTB7A DDX43 RHOD MCOLN3 TNC SIX1 SLC44A1 AOX1 KLHL7 CXXC4 ADCY5 IFIT3 IQGAP2 CNIH3 BAIAP3 SMOC2 SLC66A3 WNT4 PLA2G4A DLC1 PTPRA TAL1 CCDC69 MCF2L DHX30 USP7 LDAH GALNT14 DNM1L ELF1 PLPP1 ADGRG1 POGLUT3 ZBTB47 BARHL2 MAPK8IP1 IGF1R LITAF PRKAG2 SLC38A3 GABRB3 STOM TMEM151B AFAP1 MXRA7 PPP2R5E SP100 CRMP1 ABLIM2 CHKA TBC1D2B STX1B TRIM67 SLC6A15 TMEM100 OLIG3 TMEM59L HSPB6 HSPB8 MIER1 MAN1B1 SPPL3 FOXJ1 MTMR9 SLK HOXA7 GRIK5 BCL6 CACFD1 SIL1 ASPNAT ABCG1 FAM124A CLIC4 SH3TC1 SYNE3 PFKP CRABP2 MMP14 TNPO2 TPD52L2 NOS1AP MATN2 IL31RA DNMBP PELI2 RAB6B SEMA3D CALHM2 CDH22 ELK3 BATF HOXC6 XKR6 TRIM9 ASIC4 FBN1 PCYT1A RAPGEF6 SPOCD1 RASSF2 CP WNT7B PHF21A TANK CMKLR1 MAP6 CTNNB1 AP1S2 BCL9 DLL1 FZD3 INSM1 MAT2B SLC25A25 LCTL SERPINA5 NFAT5 CRABP1 MBD4 LMO7 STAT3 EVI2A IGFBP3 ACSL6 POR TBX2 LZTS3 CEP15 CDK5R1 LIMA1 CDC50B NLRP1 TTC9 KLHL29 PGM1 CDH19 CTSZ PLD1 ESPNL ZSWIM5 ZNF793 COL6A2 TRIM47 RAP1GAP2 CILP UAP1L1 NEXN ATP9A CABLES1 GJA1 NKAPL BMP1 LRATD2 DOK1 CD9 SPSB1 CECR2 ZNF385B PDGFRL PER1 PPP1R16B PTGFR PSD4 LLGL1 AP3S1 FURIN SKI RAD54B CORO2B PDGFRA SBNO2 INF2 MYH10 ADARB1 LRP2BP GPNMB COL16A1 ASIC1 SLC22A23 DPF1 VSTM2A LRRC10B CAMKV NMI QSOX1 PMP22 LIG1 SLC35F2 MYO1E FAM117B APOL6 PON3 DUSP8 ARL4C RGMB ZNF254 SVOP AFF1 DIPK1B CTSD ZFHX3 H2AC25 NRN1 MYL9 C1QTNF4 SELENOM AZGP1 PAM CHADL LMNB1 DUSP26 DELE1 SAR1A ARHGDIB RUFY3 ITGA1 KLHL21 COX7A1 ATL3 PSIP1 KLF15 HOXC8 SRGAP3 DAB2IP AP2M1 ZCCHC24 B4GALNT1 UGP2 ZFTA SHISAL1 RBM24 SLC16A7 HDLBP LGALS3BP EIPR1 PCDH7 ZSWIM6 SNX30 CCNF VAX1 ANO6 PDZD7 ZNRF3 PHLPP1 VMP1 EXTL3 CRTAP ZFHX4 SLC14A1 NUDT5 CYFIP2 OPRM1 TPM2 SHROOM3 H6PD PLAC9 HTATIP2 DLK2 TSPAN11 SMARCA4 VILL C1QTNF1 OSMR HMOX1 SLC47A1 RIPOR3 DNAJC6 SLC16A4 SNAP91 ZIC1 TBX4 CCN1 LIMK1 GRM3 KIF21A TGFB1 SRRM3 CDH6 CELSR1 FRK RANBP2 IGFBP6 ADIRF RARG RGS12 PGD SLC9A1 SLC9D1 AFDN AP1AR SFRP2 CAMK2N1 LRRC4 MME ARRB1 C17orf107 LGALS3 TMEM204 VGLL4 NECTIN3 SNCA SLPI SLC39A14 NPAS2 COG6 OSBPL5 COTL1 HSPB7 ITGA9 ATOH8 CRYBG3 SLC29A2 MYL12A WWTR1 BCL11A TSPAN13 SLC25A22 TIPARP KCNK10 SYNJ2 PLCE1 FBXO17 PRKCH HPCAL4 SLC25A45 SLC25A37 ITPRIPL2 AOPEP LMX1A RNF175 GGTA1 IFITM10 CTNNBIP1 SASH1 LRP1 CFAP65 KDM6B ANXA11 CTDSP1 CHRNB4 GPRC5C ATP8B1 SRPX TRH B4GALT7 ISM1 CTDSP2 DDR1 GJD2 NINJ2 C2CD4C CREB3L1 CTHRC1 FEZ1 TMED10 ITGA5 ADGRB2 YPEL5 HSD17B8 ANGPTL5 GNG8 ARHGAP31 SCAND3 RALGDS SRRM4 CD59 ST8SIA1 SETD7 RRAGD CFAP144 GDAP1L1 NR6A1 CYP1B1 PRRX2 MGP ALDH1L2 MT1M NEFM PLSCR4 EBF4 SIAH3 SCD5 DPPA4 SMARCB1 GASK1A DEPP1 ACSBG1 TACSTD2 SCRG1 SVIL EPHA7 SDC2 GPRIN3 ZNFX1 CASZ1 FMOD HTR2A LHX2 PLA2R1 TRAM1 PICALM DLX6 SPAG6 ERGIC1 CSNK1E SPOCK2 BCAN ZNF662 ARHGAP33 SMCO4 SLC17A6 PRRX1 NID1 CREB3L2 TRIM25 RHBDF2 LANCL2 TMEM169 LMTK1 RCAN2 CFLAR BRSK2 HOXB3 RAB2A EXT2 SCHIP1 JAK2 MCAM HTRA1 MDFIC CD151 GDPD5 MARCHF9 SGIP1 RCOR2 THBS1 BRAF MAFF PKD1 SALL3 SEPTIN11 ST7 LPAR1 MMP24 TGFBI TACC1 PPP1R14A TFPI B3GAT2 RUNDC3A ADPGK OSBP2 ABCC1 SLC44A2 SLC12A7 NCAN KSR1 RIOX2 PIEZO1 SYN2 PAK2 PCDHGC3 ADAMTS14 FAM13C GTF2E2 MAP4 ANGPTL7 BZW2 CACNG4 PARVA SLC1A2 HMGA1 RHPN1 SCYL2 CCDC9B OMD LAMB1 MAP1B GALNT9 ZIC4 ACVR1B IRAK3 PTPRF ENPP1 COBLL1 BSN RUNX1T1 MAPK8 OAT PARD6B ITPR3 CA12 DOK5 FBLN7 SSPN LRP10 B4GALT5 SLC41A1 MBOAT2 LNPEP GALNT6 AZI2 CELSR2 CYB5R2 SLC40A1 ELFN2 BICD1 GNAL C14orf132 SGMS1 SLC35D1 CYP4F22 MAMDC2 NEK11 FUT3 FKBP5 ABLIM1 HTT HTRA3 RNF157 TMEM179 PLS3 MXRA8 AGPAT5 MRGPRF PRUNE2 C1QL4 DGKD TXNDC11 CDHR1 PCCA HOXD8 CALB1 DNAJA1 MR1 TH DIAPH1 YPEL1 HRH1 CDS1 CCDC85C RAB7A FBXW4 ABLIM3 LDLRAP1 PRKACB DAAM2 AHNAK SSTR2 MACROH2A1 TAC1 HRH3 ACTN2 ELOVL2 RBFOX2 KIF13A MFAP3L TANGO2 KCNJ6 SHC1 LSP1 F13A1 ACTN4 SNAI2 PSTPIP2 CCL28 RAB3GAP1 CAPG PGPEP1 PRIMA1 FAM81A REEP1 MTF2 STING1 DGKA CKB CCDC112 ATP8A1 PDLIM4 FYB1 TRIM29 MGLL RSBN1 IGF2R B4GALNT4 URB1 BRD1 SNX27 PNPLA3 PHYHIPL CADM1 FABP7 NSD2 FLNC EDEM3 CDC42EP4 CADM3 TBXA2R MN1 N4BP3 R3HDML CHPF2 ATXN10 ZNF827 NAV1 KANK2 FAM131C S100B KCNN3 ADCYAP1 PKIG PTPN3 FJX1 NT5M BBC3 ZIC2 PTPN22 MDK C1QL1 ZIC5 NARF TRPV2 DAP KRT18 FAM171A1 PLXNC1 SUCLG2 RAB3B ANTXR2 PRTG FUT8 SLC67A1 MMP2 HCLS1 PERP C2CD5 SIX3 SSH3 TMEFF1 PDK4 FSTL1 ZSCAN18 NLK MMP15 TRIM71 OLFML3 WIPI1 MAST1 TUBB NIPSNAP1 DCN KIAA1549L ENDOD1 NKX3-1 SNRPN DOK4 TNFRSF19 CHST8 ANGPTL1 ZHX3 NEURL1B CRTC1 GABRA5 ANKS1A LRRN1 CHRNA4 ARX CYYR1 NES SELENOP LMTK3 CRB1 ITGA6 PCDHA6 TRIM38 ABAT CD63 TLR6 WWC1 CFD PPP1R21 CLMP CPNE5 TMCO4 RIPK1 FYN WDR82 KLF5 HS1BP3 PHF19 FES ANKRD18B P4HB TMTC1 PLXND1 BBOX1 PHETA2 DNMT3A S100A16 GAD2 FAM114A1 COMP FAM120A LINGO3 VPS53 SOX21 SERPINA1 FAM241B CLIC3 PTPN11 C1QTNF3 LTBR ACCS SOX9 PALM NR1D1 EPHB2 PYCARD HAS3 SH3D19 RBPMS NLRP2 RGS2 TAGLN3 LRRK1 TYK2 ATG16L2 DTX4 KIAA1614 VIT ASPH NUMB S100A13 PAX6 CBFA2T2 KIF1A TNFAIP8 CAV2 MYOF SRC RHBDD1 TNS2 FADS2 SH2D3C PHOX2B GPX3 SFI1 COL5A1 YWHAH DOCK8 DTX1 CDC73 SEMA4C DRC11 UNC5A FBXO4 CD164 KIAA0040 TENT5B CSGALNACT1 DIXDC1 DDAH2 VSNL1 SKA2 RWDD2B TMBIM1 SSBP3 LBR CNOT6 HOXC9 SGPL1 FBXO32 DAGLB SIPA1L2 RANBP3L CCNJL GSDMD ANK1 CAPN10 HEY1 DYSF PHACTR3 BCL2 GRM2 PTP4A3 LAMC1 GAD1 CRB2 SLC2A6 ERG EML6 PSMB8 ATP1B1
Column: 13148_2024_1759_MOESM3_ESM.xlsx-Supp_Table_S2_DECpG-Unnamed_9

Paper: PMC11481477 (part 1 of 2)
